Paper: PMC11739273
Gene lists read by software from the paper's tables and supplementary files (Rummagene). Names were converted to human gene symbols, whatever the organism studied; row order is not kept.

Column: 432_2024_6077_MOESM1_ESM.xlsx-Suppl_Table_1-Osteosarcoma_tissue_tumor_cell_content_90
Genes (12): BTK CDK4 DMD EPHB1 FBXW7 GNAS KMT2C KMT2D NF2 RFC1 TNFSF9 TP53

Column: 432_2024_6077_MOESM1_ESM.xlsx-Suppl_Table_4-Ovarian_carcinoma_tissue_tumor_cell_content_30
Genes (8): ATR EPHB1 GNAS KDM6A KMT2D RFC1 TNFSF9 TP53
